Paper: PMC3930907
Gene lists read by software from the paper's tables and supplementary files (Rummagene). Names were converted to human gene symbols, whatever the organism studied; row order is not kept.

Column: jcav05p0156.nxml--Gene
Caption: The expression level of selected set of ER regulated genes (ESR**1**)  Primer sequence of the genesACTBPUM1RPLPOESR1PGRGATA3TFF 1XBP1FOXA1
Genes (7): ACTB ESR1 FOXA1 GATA3 PGR PUM1 XBP1
